Paper: PMC13633723
Source: Rummagene, which extracts columns of genes from supplementary tables. Genes are given as human symbols even where the study used another organism, and not in the table's order.

Column: v1.xml-Table_1-Antibody
Genes (11): ALK, PMEL, SMN1, CD68, TFE3, SSTR2, MUC4, CD99, GFAP, SOX10, SMARCB1
